Paper: PMC11445069
Source: Rummagene, which extracts columns of genes from supplementary tables. Genes are given as human symbols even where the study used another organism, and not in the table's order.

Column: fnut-11-1410431.nxml-Table_3-Gene_symbol
Genes (8): PDHA1, FDX1, LIAS, LIPT1, DLD, PDHB, GLS, DLAT
